Paper: PMC9797424
Gene lists read by software from the paper's tables and supplementary files (Rummagene). Names were converted to human gene symbols, whatever the organism studied; row order is not kept.

Column: v1.xml-Table_3-Gene_symbol
Genes (11): PKIA, ARHGAP23, TNNI2, SLC14A2, TRIP12, TSNARE1, FZR1, ERC1, PHLPP2, TTC22, TBC1D22A
